Paper: PMC6639393
Source: Rummagene, which extracts columns of genes from supplementary tables. Genes are given as human symbols even where the study used another organism, and not in the table's order.

Column: 41467_2019_10871_MOESM6_ESM.xlsx-Sheet1-Unnamed_20
Caption: Supplementary Table 4
Genes (1779): AAAS, AAGAB, AARS1, AARSD1, AASDHPPT, AATF, ABCE1, ABCF2, ABCF3, ABCG2, ABHD10, ABHD3, ACACA, ACADM, ACADVL, ACAT1, ACAT2, ACBD3, ACBD5, ACBD6, ACIN1, ACLY, ACO1, ACOT9, ACSL3, ACTB, ACTG1, ACTL6A, ACTN1, ACTN4, ACTR2, ACTR3, ADAM10, ADAM17, ADAM9, ADARB2, ADH5, ADI1, ADSL, ADSS2, AFAP1, AFG2A, AGPAT5, AHCTF1, AHCYL1, AHNAK2, AHSA1, AIFM1, AIFM2, AIMP1, AIMP2, AK2, AKAP12, AKAP13, AKAP8, AKAP8L, AKIRIN1, ALAS1, ALDH18A1, ALDH7A1, ALDH9A1, ALDOA, ALG8, ALPI, ALPP, ANAPC1, ANAPC15, ANAPC2, ANAPC5, ANAPC7, ANKFY1, ANKHD1, ANKRD17, ANKZF1, ANLN, ANP32A, ANP32B, ANP32E, ANXA1, ANXA2, ANXA5, ANXA6, ANXA7, AP1G1, AP2B1, AP2M1, AP3B1, API5, APLP2, APP, APPL1, APTX, ARAP1, ARCN1, ARF1, ARF4, ARFGAP2, ARGLU1, ARHGAP11A, ARHGAP17, ARHGAP35, ARHGEF35, ARHGEF7, ARID4B, ARID5B, ARIH2, ARL6IP4, ARNT, ARPC3, ARPC5L, ASCC1, ASH1L, ASH2L, ASPH, ASPM, ATAD2, ATAD3A, ATAD5, ATF6B, ATG3, ATIC, ATL3, ATP1A1, ATP1B3, ATP2B1, ATP5F1A, ATP5F1B, ATP5F1C, ATP5IF1, ATP5PB, ATP6AP2, ATP6V0A2, ATP6V1A, ATPAF1, ATRX, ATXN2, ATXN3, AURKAIP1, B2M, BAG3, BAG4, BAG5, BASP1, BAZ1A, BBX, BCAP31, BCCIP, BCLAF1, BHLHE40, BICD1, BIRC5, BIRC6, BMS1, BNIP3, BNIP3L, BOD1L1, BRCC3, BRD2, BRD8, BRIX1, BRMS1L, BROX, BRWD1, BSG, BST2, BTAF1, BTBD10, BTN2A1, BUB1, BUB1B, BUB3, BUD23, BZW1, BZW2, C11orf58, C1QBP, C1orf35, C4BPB, C8orf33, C9orf78, CAAP1, CABIN1, CACYBP, CAD, CALCOCO2, CALM1, CALM2, CALR, CALU, CAND1, CANX, CAP1, CAPG, CAPRIN1, CAPZB, CARD10, CARS1, CASP3, CASP8AP2, CAV2, CBR1, CBX1, CBX3, CBX5, CBX8, CCAR1, CCDC137, CCDC25, CCDC28B, CCDC34, CCDC43, CCDC47, CCDC6, CCDC9, CCN1, CCNB1, CCNC, CCNF, CCNH, CCNL2, CCPG1, CCT3, CCT4, CCT5, CCT6A, CCT7, CCT8, CCZ1, CD164, CD2BP2, CD320, CD44, CD46, CD63, CDC123, CDC20, CDC23, CDC37, CDC37L1, CDC42, CDC45, CDC5L, CDC7, CDC73, CDCA2, CDCA7, CDK11A, CDK11B, CDK17, CDK5RAP2, CDK5RAP3, CDK9, CEMIP2, CENPC, CENPF, CENPT, CEP128, CEP350, CEP72, CEP85, CFAP298-TCP10L, CFL1, CHCHD4, CHD1L, CHD2, CHD7, CHMP2A, CHORDC1, CHTOP, CIAO1, CIAPIN1, CIT, CKAP2, CKAP5, CLCN3, CLIC1, CLINT1, CLIP1, CLNS1A, CLPTM1, CLPX, CLSPN, CLSTN1, CLTA, CLTC, CLU, CMTR1, CNBP, CNNM2, CNOT12, CNOT7, CNTLN, COA7, COASY, COL15A1, COL5A1, COL7A1, COMMD2, COMT, COPA, COPB1, COPB2, COPG1, COPZ1, COQ3, COQ8A, CORO1B, CORO1C, COX4I1, CPNE1, CPS1, CPSF3, CPSF6, CPT1A, CRELD2, CRNKL1, CRYZ, CS, CSDE1, CSE1L, CSNK1A1, CSNK2B, CSTF2, CSTF2T, CSTF3, CTDP1, CTNNA1, CTNNAL1, CTNNB1, CTNND1, CTPS1, CTR9, CTSL, CTTN, CUL2, CWC15, CWC22, CXXC1, CYB5D1, CYC1, CYFIP1, CYP51A1, DARS1, DAXX, DBN1, DBNL, DCAF1, DCAF13, DCAF6, DCAF8, DCLRE1A, DCTN1, DCTN2, DDB1, DDI2, DDIT4, DDOST, DDRGK1, DDX1, DDX10, DDX11, DDX17, DDX18, DDX20, DDX21, DDX24, DDX27, DDX39A, DDX39B, DDX3X, DDX46, DDX47, DDX49, DDX5, DDX52, DDX54, DDX55, DDX56, DDX6, DEMA1, DEPDC7, DGCR8, DHCR24, DHCR7, DHRS4, DHX15, DHX30, DHX32, DHX8, DHX9, DIABLO, DIAPH1, DIAPH3, DIDO1, DIS3, DIS3L, DKC1, DLD, DMXL1, DNAAF2, DNAJA1, DNAJA2, DNAJB1, DNAJB11, DNAJB14, DNAJB4, DNAJC10, DNAJC11, DNAJC7, DNAJC8, DNAJC9, DNMT1, DNPH1, DNTTIP1, DNTTIP2, DRAP1, DROSHA, DSG2, DSP, DTD1, DTL, DTNBP1, DYNC1H1, DYNC1I2, DYNLL1, DYNLT3, EBNA1BP2, EBP, ECHDC1, ECHS1, ECI2, ECT2, EEA1, EED, EEF1A1, EEF1A2, EEF1D, EEF1G, EEF2, EFHD2, EFTUD2, EHD1, EHD2, EHMT2, EID1, EIF2AK1, EIF2AK2, EIF2B1, EIF2B3, EIF2B4, EIF2B5, EIF2S1, EIF2S2, EIF2S3, EIF3A, EIF3B, EIF3C, EIF3CL, EIF3D, EIF3E, EIF3I, EIF4A1, EIF4A2, EIF4A3, EIF4B, EIF4E, EIF4ENIF1, EIF4G1, EIF4G2, EIF4H, EIF5, EIF5A, EIF5B, ELAC2, ELF3, ELOA, ELP2, EMC1, EMC4, ENO1, ENOPH1, ENOSF1, EP400, EPB41L2, EPPK1, EPRS1, ERC1, ERCC6, ERLIN2, ERP29, ESCO2, ESF1, ESYT1, ETFB, ETV3, EVPL, EWSR1, EXOSC10, EXOSC3, EXOSC7, EXOSC9, EZR, FADD, FAF2, FAHD2B, FAIM, FAM114A2, FAM168B, FAM177A1, FAM199X, FANCI, FAR1, FARSA, FASN, FASTK, FAT1, FAU, FBL, FBXO21, FBXO4, FBXO7, FDFT1, FDPS, FEN1, FGFBP3, FIGNL1, FIP1L1, FKBP10, FKBP15, FKBP2, FKBP4, FKBP5, FKBP9, FLII, FLNA, FLNB, FLOT2, FNBP1L, FSAF1, FTH1, FTO, FTSJ3, FUBP1, FUBP3, FUCA2, FUS, FXR1, G3BP1, G3BP2, GADD45A, GADD45GIP1, GALNT2, GANAB, GAPDH, GAPVD1, GAR1, GARS1, GART, GATAD2B, GATB, GCC1, GCN1, GDI2, GEMIN5, GFM1, GFPT1, GGA2, GGCT, GIGYF2, GLG1, GLO1, GLOD4, GLYR1, GMNN, GMPR2, GMPS, GNAI3, GNL1, GNL2, GNL3, GNL3L, GNPDA1, GNPNAT1, GOLGA2, GOLGA3, GOLGB1, GON4L, GORASP2, GOT2, GPATCH2L, GPATCH3, GPATCH4, GPATCH8, GPBP1, GPKOW, GPRC5A, GPSM2, GPX4, GRIPAP1, GRSF1, GRWD1, GSE1, GSPT1, GTF2A1, GTF2F1, GTF2H1, GTF3A, GTF3C1, GTF3C6, GTPBP4, GYS1, GZF1, H1-5, H2AC17, H2AC8, H2AZ1, H3-3B, HACD3, HACL2, HADHA, HADHB, HARS1, HARS2, HBS1L, HCCS, HDAC1, HDAC2, HEATR5B, HERC4, HGS, HIF1A, HIPK3, HIRIP3, HJURP, HK1, HK2, HLA-E, HLTF, HMCES, HMG20B, HMGB1, HMGB2, HMGB3, HMGCR, HMGCS1, HMGN5, HMMR, HMOX2, HNRNPA0, HNRNPA1, HNRNPA1L2, HNRNPA1L3, HNRNPA2B1, HNRNPA3, HNRNPC, HNRNPD, HNRNPDL, HNRNPF, HNRNPH1, HNRNPH2, HNRNPH3, HNRNPK, HNRNPL, HNRNPM, HNRNPR, HNRNPU, HOXA7, HOXB7, HOXC10, HP1BP3, HRAS, HSDL2, HSP90AA1, HSP90AB1, HSP90B1, HSPA1A, HSPA1B, HSPA4, HSPA4L, HSPA5, HSPA8, HSPA9, HSPD1, HTATSF1, HYOU1, IARS2, IBTK, ICE1, IDH1, IDH2, IDH3A, IDH3B, IDH3G, IDI1, IER2, IER3, IFIT2, IFIT3, IFNGR1, IFT172, IGBP1, IK, ILF2, ILF3, ILK, IMMT, IMPDH2, INCENP, INF2, INSIG1, INTS1, INTS11, INTS13, INTS4, IPO4, IPO5, IPO7, IQCE, IQGAP1, ISY1, ITGB1, ITPR1, ITSN1, ITSN2, IVNS1ABP, IWS1, JADE2, JMJD6, JTB, KANSL2, KARS1, KCTD3, KDM1A, KDM2B, KDM3B, KDM4B, KHDRBS1, KIF11, KIF15, KIF20A, KIF20B, KIF22, KIF23, KIF2C, KIF3A, KIF4A, KIF5B, KIFC1, KLHDC4, KLHL11, KMT2C, KNL1, KNOP1, KPNA2, KPNA6, KPNB1, KRI1, KRR1, KRT17, KRT18, KRT7, KRT8, KTN1, KYAT3, LAMB1, LAMC1, LAMTOR1, LAPTM4A, LARP4, LARS1, LAS1L, LBR, LDHA, LDHB, LEO1, LETM1, LGALS3, LGALS3BP, LGMN, LIG1, LIG3, LIMA1, LIMCH1, LMAN1, LMAN2, LMNA, LMNB1, LOC102724594, LOC127814297, LONP1, LPIN1, LRPAP1, LRPPRC, LRRC41, LRRC47, LRRC59, LRRFIP1, LSM4, LTA4H, LTV1, LUC7L, LUC7L2, LUC7L3, M6PR, MAD1L1, MAD2L1, MAGEA3, MAGEA6, MAK16, MAN1B1, MAP2K7, MAP4, MAP7, MAPK6, MAPKAPK5, MAPRE1, MAPRE2, MAPT, MARCHF6, MARCHF7, MARK3, MARS1, MAT2A, MATK, MATR3, MCCC2, MCFD2, MCL1, MCM10, MCM2, MCM3, MCM4, MCM5, MCM6, MCM7, MDC1, MDH1, MDH2, MDM2, MDN1, ME1, MED8, MESD, MET, METAP1, METAP2, METTL16, MFAP1, MFN1, MGA, MIA3, MICAL3, MIER1, MISP, MKI67, MKRN1, MLEC, MOAP1, MOCOS, MOCS2, MORF4L1, MORF4L2, MPHOSPH10, MRE11, MRFAP1, MRFAP1L1, MRM2, MRM3, MRPL14, MRPL16, MRPL3, MRPL32, MRPL42, MRPL45, MRPL50, MRPS18B, MRPS25, MRPS26, MRPS34, MRPS5, MRPS9, MRS2, MRTFB, MRTO4, MSH2, MSH6, MSN, MSTO1, MTCH1, MTCL1, MTFR1, MTHFD1, MTHFD1L, MTHFD2, MTIF2, MTREX, MYBBP1A, MYCBP2, MYDGF, MYH10, MYH9, MYL12A, MYL12B, MYL6, MYO10, MYO1C, MYO1E, MYOF, N4BP2L2, NAA15, NAA25, NAA35, NACA, NAE1, NAMPT, NANS, NAP1L1, NAP1L4, NAPRT, NARF, NARS1, NASP, NAT10, NBPF14, NCAPD2, NCAPD3, NCAPG, NCAPG2, NCAPH, NCBP3, NCOA4, NCOA7, NCOR1, NDC80, NDUFA10, NDUFA9, NDUFS1, NDUFS2, NEK2, NELFCD, NEMF, NES, NFE2L2, NFKB2, NFKBIB, NFKBIL1, NFX1, NGDN, NGRN, NIPBL, NIPSNAP2, NKTR, NMD3, NME1, NOAZFP, NOB1, NOC2L, NOC3L, NOL10, NOL11, NOL8, NOLC1, NOM1, NONO, NOP14, NOP16, NOP2, NOP53, NOP56, NOP58, NOTCH2NLA, NPM1, NPM3, NQO1, NRAS, NRDC, NRDE2, NSMCE4A, NSRP1, NSUN2, NT5C, NUCB1, NUCB2, NUCLEOLIN, NUDC, NUFIP2, NUMA1, NUMB, NUP107, NUP155, NUP188, NUP205, NUP54, NUP88, NUP93, NUS1, NUSAP1, OAZ1, OCIAD1, ODF2, OGDH, OGFR, OGT, OLA1, ORMDL3, OS9, OSBPL8, OSBPL9, OSMR, OTULINL, OXCT1, OXSR1, P4HA2, P4HB, PA2G4, PAAF1, PABPC1, PACSIN2, PACSIN3, PAF1, PAFAH1B1, PAGE1, PAGR1, PAICS, PAIP1, PAK1IP1, PAK2, PARK7, PARN, PARP1, PARP2, PARPBP, PAXIP1, PBXIP1, PC, PCBP1, PCBP2, PCCB, PCM1, PCMT1, PCNA, PCNP, PCYT1A, PDAP1, PDCD11, PDCD4, PDCD6IP, PDHA1, PDIA3, PDIA4, PDIA6, PDXDC1, PEBP1, PELP1, PERP, PES1, PEX13, PEX14, PFAS, PFKL, PFKM, PFKP, PGAM1, PGD, PGK1, PGRMC2, PHAX, PHB2, PHF20L1, PHF23, PHGDH, PHIP, PHRF1, PIP4P1, PITPNB, PITPNM2, PJA1, PJA2, PKM, PLA2G12A, PLAAT3, PLEC, PLIN3, PLK1, PLK2, PLOD1, PLS1, PLS3, PMPCA, PMPCB, PNISR, PNN, PNP, PNPT1, PODXL, PODXL2, POLA1, POLD3, POLQ, POLR1A, POLR1G, POLR2A, POLR2B, POLR3G, POLR3H, POLR3K, POMP, POR, PPA1, PPA2, PPAN, PPAN-P2RY11, PPIA, PPIB, PPID, PPIG, PPIL4, PPME1, PPP1CB, PPP1R10, PPP1R12A, PPP1R18, PPP2CA, PPP2R2A, PPP4R1, PPP4R3B, PPP5C, PPT1, PQBP1, PRC1, PRDX2, PRDX3, PRDX4, PRDX5, PRDX6, PREB, PRELID3B, PREP, PRKAG1, PRKAR1A, PRKAR2A, PRKCSH, PRKDC, PRMT3, PRPF3, PRPF31, PRPF38A, PRPF38B, PRPF40A, PRPF6, PRPF8, PRPS2, PRRC1, PRRC2C, PRSS21, PRSS56, PRXL2A, PSAP, PSAT1, PSEN1, PSMA2, PSMA3, PSMA4, PSMA5, PSMA6, PSMB1, PSMB5, PSMB6, PSMB7, PSMB8, PSMC1, PSMC2, PSMC3, PSMC3IP, PSMC4, PSMC5, PSMD1, PSMD11, PSMD12, PSMD13, PSMD14, PSMD2, PSMD4, PSMD6, PSMD7, PSMD8, PSME2, PSME3, PSMG1, PSMG3, PSPC1, PTCD3, PTGES2, PTGES3, PTMA, PTPN11, PTPRF, PTTG1IP, PUF60, PUM1, PUM3, PWP1, PWP2, PYCR2, QARS1, QDPR, QPRT, QTRT2, R3HDM1, RAB10, RAB11FIP1, RAB14, RAB18, RAB2A, RAB31, RAB3GAP1, RAB7A, RAB8A, RABGGTB, RAC1, RACGAP1, RACK1, RAD1, RAD21, RAD23B, RAD50, RAD51AP1, RAE1, RAN, RANBP1, RANBP2, RANBP3, RANGAP1, RAP1B, RAPGEF2, RAPGEF6, RARS1, RBBP4, RBBP5, RBBP7, RBFA, RBM10, RBM12B, RBM15, RBM19, RBM25, RBM28, RBM3, RBM34, RBM39, RBM42, RBM5, RBM6, RBM7, RBM8A, RBMX, RCC1, RCN1, RCN2, RDX, REEP5, RFC4, RHOT2, RHOV, RIDA, RIOK2, RIOK3, RIPK1, RIPOR1, RLIM, RMDN3, RNASEH2A, RNASEH2C, RND3, RNF20, RNF34, RNF40, RNF8, RNGTT, RNH1, RNMT, RNPS1, RO60, RP2, RPA1, RPAP3, RPL13, RPL15, RPL19, RPL24, RPL26, RPL27A, RPL3, RPL35A, RPL36, RPL36A, RPL36AL, RPL4, RPL5, RPL6, RPL7, RPL7L1, RPLP0, RPLP1, RPN1, RPN2, RPS2, RPS24, RPS26, RPS3, RPS3A, RPS4X, RPS6, RPS6KB1, RPS6KB2, RPS7, RPS9, RRBP1, RREB1, RRM1, RRM2, RRP1, RRP12, RRP1B, RRP7A, RRS1, RSBN1L, RSF1, RSL1D1, RSRC1, RSRP1, RTCA, RTCB, RTF2, RTN4, RTN4IP1, RUFY1, RUVBL1, RUVBL2, SAE1, SAFB, SAFB2, SAP18, SAR1B, SARNP, SARS1, SART1, SART3, SAT1, SAT2, SBNO1, SCAF11, SCAF8, SCD, SCO1, SDAD1, SDCBP, SDE2, SDF2L1, SDHA, SEC11C, SEC13, SEC31A, SEC61G, SEC62, SEC63, SEH1L, SEL1L, SELENBP1, SENP2, SEPTIN10, SEPTIN11, SEPTIN2, SEPTIN7, SEPTIN8, SERBP1, SERPINB6, SET, SETD5, SETD6, SETD7, SETDB1, SF1, SF3A1, SF3A3, SF3B1, SF3B2, SF3B3, SFPQ, SFXN1, SGO2, SH2D4A, SH3KBP1, SH3PXD2B, SHCBP1, SHMT1, SHMT2, SHPRH, SHTN1, SIN3A, SKIC2, SKIC3, SKP1, SLC12A2, SLC16A1, SLC16A3, SLC1A3, SLC1A5, SLC25A3, SLC25A4, SLC25A46, SLC25A5, SLC27A2, SLC2A1, SLC2A3, SLC38A5, SLC39A10, SLC39A7, SLC3A2, SLC43A3, SLC4A1AP, SLC4A2, SLC7A6OS, SLTM, SLU7, SMAD2, SMARCA4, SMARCA5, SMARCB1, SMARCC1, SMARCC2, SMARCE1, SMC1A, SMC2, SMC3, SMC4, SMC5, SMC6, SMG5, SMG6, SMG8, SMN1, SMN2, SMU1, SND1, SNIP1, SNRNP200, SNRNP35, SNRNP48, SNRNP70, SNRPA1, SNRPD1, SNRPD3, SNRPE, SNRPF, SNU13, SNW1, SNX2, SNX5, SNX6, SNX9, SOD1, SON, SP1, SPAG5, SPAG7, SPART, SPCS2, SPECC1, SPTAN1, SPTBN1, SPTLC1, SPTY2D1, SQSTM1, SRCAP, SREK1, SRGAP2B, SRP14, SRP54, SRP68, SRP72, SRP9, SRPK1, SRPK2, SRPRA, SRPRB, SRRM1, SRRT, SRSF1, SRSF10, SRSF11, SRSF3, SRSF4, SRSF5, SRSF6, SRSF7, SRSF9, SS18, SSB, SSBP1, SSR1, SSR3, SSRP1, SSX2IP, ST13, STAG2, STAT3, STC2, STEEP1, STIP1, STK10, STK3, STK4, STOM, STOML2, STX18, SUB1, SUGT1, SUMO1, SUPT16H, SUPT5H, SUPT6H, SUPT7L, SUPV3L1, SURF2, SURF6, SUV39H1, SVIL, SWAP70, SYAP1, SYNCRIP, TACC3, TACO1, TAF1, TAF15, TAF3, TAF7, TAGLN2, TAP2, TARDBP, TARS1, TATDN1, TAX1BP1, TBK1, TBL1XR1, TCAF1, TCERG1, TCOF1, TCP1, TDG, TERF1, TERF2IP, TES, TFAM, TFRC, TGM2, THOC1, THOC2, THOC5, THRAP3, THUMPD1, TIMM10B, TIMM13, TIMM17A, TK1, TKT, TLK2, TM4SF1, TM9SF2, TMBIM6, TMED10, TMED2, TMED4, TMED5, TMED8, TMED9, TMEM101, TMEM183A, TMOD3, TMPO, TMSB4X, TMX1, TMX4, TNIP2, TNNT1, TNPO1, TNRC6B, TOMM20, TOMM5, TOMM70, TONSL, TOP1MT, TOP2A, TOPORS, TP53BP2, TPI1, TPM1, TPM2, TPM3, TPM4, TPR, TPX2, TRA2B, TRAFD1, TRAP1, TRIM21, TRIM28, TRIM41, TRIM44, TRIOBP, TRIP10, TRIP11, TRIP12, TRIP13, TRMT11, TRMT6, TRMU, TRUB2, TSC22D1, TSEN2, TSFM, TSLIG3A, TSLIG3B, TSN, TSNAX, TSPYL1, TSPYL2, TSR1, TSR2, TTC17, TTC19, TTF2, TUBA1B, TUBA1C, TUBB, TUBB4B, TUBB6, TUFM, TUFT1, TUT1, TUT7, TWF1, TXLNA, TXLNG, TXN, TXNRD1, U2AF1, U2AF2, U2SURP, UACA, UAP1, UBA1, UBA2, UBA5, UBAP2, UBAP2L, UBB, UBC, UBE2E1, UBE2O, UBE2V2, UBR2, UBR4, UBXN1, UBXN4, UCHL5, UFC1, UFM1, UGP2, UHRF1, UMPS, UNC45A, UNC93B1, UNG, UPF3A, UPF3B, UQCRC1, UROD, USP10, USP11, USP14, USP19, USP33, USP34, USP47, USP48, UTP11, UTP14A, UTP18, UTP20, UTP25, UTP3, UTP4, UTP6, VAPA, VARS1, VASP, VCL, VCP, VDAC1, VDAC2, VDAC3, VEGFA, VIM, VIRMA, VPS16, VPS35, VPS41, VPS52, VPS72, WARS1, WASHC2A, WASHC2C, WASL, WBP11, WDHD1, WDR12, WDR3, WDR33, WDR43, WDR46, WDR55, WDR6, WDR70, WDR77, WRN, XAB2, XBP1, XPO1, XPO5, XPOT, XRCC5, XRCC6, XRN2, YARS1, YBX1, YBX3, YJEFN3, YLPM1, YME1L1, YTHDC1, YTHDC2, YTHDF2, YTHDF3, YWHAE, YWHAZ, ZBTB1, ZBTB11, ZBTB43, ZBTB47, ZC3H13, ZC3H15, ZC3HAV1, ZCCHC17, ZEB1, ZFR, ZHX1, ZKSCAN1, ZMPSTE24, ZMYND11, ZNF106, ZNF24, ZNF267, ZNF281, ZNF300, ZNF326, ZNF331, ZNF526, ZNF622, ZNF638, ZNF644, ZNF692, ZNF830, ZNFX1, ZNG1A, ZNHIT6, ZRANB2, ZSWIM9, ZWINT

Column: 41467_2019_10871_MOESM3_ESM.xlsx-Upregulated_in_High_GFP-EnsemblID
Caption: Supplementary Table 1
Genes (66): AKNAD1, AMDHD1, ARL6IP1, AURKA, BORA, BTN1A1, BUB1, BUB1B, CCDC77, CCNB1, CCNB2, CCNF, CDC20, CDC25C, CDCA2, CDCA3, CENPA, CENPE, CHRNB2, CKAP2L, CKAP5, CLSTN2, CYP4F11, DBF4B, DEPDC1, DHRS2, DUSP4, ESPL1, FILIP1, GAS2L3, GTSE1, HGD, HJURP, HMMR, HNRNPCL1, INCENP, KIF14, KIF18B, KIF23, KIF2C, KNSTRN, LAPTM5, MKI67, NEK2, NEURL1B, NPC1L1, NUF2, PADI1, PIF1, PIMREG, PLK1, PRR11, PSG9, RAB3GAP2, RNF26, RUMY1, RUMY2, RUMY4, SAA1, SACK1D, TIPE1, TMEM132B, TOP2A, TPX2, TTK, WNT4

Column: 41467_2019_10871_MOESM3_ESM.xlsx-Upregulated_in_High_GFP-Symbol
Caption: Supplementary Table 1
Genes (66): AKNAD1, AMDHD1, ARHGAP11B, ARL6IP1, AURKA, BORA, BTN1A1, BUB1, BUB1B, CCDC77, CCNB1, CCNB2, CCNF, CDC20, CDC25C, CDCA2, CDCA3, CENPA, CENPE, CHRNB2, CKAP2L, CKAP5, CLSTN2, CYP4F11, DBF4B, DEPDC1, DHRS2, DUSP4, ESPL1, FILIP1, GAS2L3, GTSE1, HGD, HJURP, HMMR, HNRNPCL1, HNRNPCL3, INCENP, KIF14, KIF18B, KIF23, KIF2C, KNSTRN, LAPTM5, MKI67, NEK2, NEURL1B, NPC1L1, NUF2, PADI1, PIF1, PLK1, PRR11, PSG9, RNF26, RUMY1, RUMY2, RUMY4, SAA1, SACK1D, TIPE1, TMEM132B, TOP2A, TPX2, TTK, WNT4

Column: 41467_2019_10871_MOESM3_ESM.xlsx-Upregulated_in_Low_GFP-EntrezID
Caption: Supplementary Table 1
Genes (36): ABCA10, ADCY1, ASF1B, C10orf95, C1QTNF9, CCNE1, CCNE2, CDC6, CDCA7, CDT1, CT55, CXCR5, E2F1, E2F2, FAM111B, GPRIN1, HBQ1, IDUA, IL17D, MCM2, MCM3, MCM4, MCM5, MCM6, MSH2, MSH6, PCNA, RAB40B, SLBP, SMIM45, SPIN4, TONSL, UHRF1, UNG, WDR76, ZNF367

Column: 41467_2019_10871_MOESM3_ESM.xlsx-Upregulated_in_Low_GFP-Symbol
Caption: Supplementary Table 1
Genes (37): ABCA10, ADCY1, ASF1B, C10orf95, C1QTNF9, CCNE1, CCNE2, CDC6, CDCA7, CDT1, CT55, CXCR5, DERL3, E2F1, E2F2, FAM111B, GPRIN1, HBQ1, IDUA, IL17D, MCM2, MCM3, MCM4, MCM5, MCM6, MSH2, MSH6, PCNA, RAB40B, SLBP, SMIM45, SPIN4, TONSL, UHRF1, UNG, WDR76, ZNF367
